Source: Rummagene, which extracts columns of genes from supplementary tables. Genes are given as human symbols even where the study used another organism, and not in the table's order.

Genes (530): AHNAK, ST3GAL5, CSF3, MYL6, SPECC1, PLIN2, NFKB1, KLHL13, DDIT3, APOE, AP3S1, CXCL13, SPP1, JUNB, LAMP2, ARHGDIA, ROCK2, COXFA4, NUAK1, TM4SF1, FHL1, COL11A1, CD200, CSRP1, GAS1, SMARCD3, TPI1, FBLIM1, SELENOM, PDGFRL, RGS2, CHCHD10, CALM3, ADARB1, YWHAE, CALM1, PLAC8, TCIM, FILIP1L, ALDH1A1, EGLN3, DHRS3, C1QBP, ZEB2, FAM13C, IFT43, CAP1, PRDX5, PYCARD, FIBIN, MLANA, FSTL3, PDPN, BRI3, ACOT7, SLC1A6, CDO1, BIRC5, STEAP1, CNN1, MYL1, PRSS23, IGF2, LPP, ANTXR1, FLRT2, PDLIM5, NKTR, PARVA, HAND2, TUBB, FKBP1A, MAF, CD81, CCL2, CRYAB, PDLIM3, MYL11, C4A, TINAGL1, MMP23B, IGFBP7, CD74, CD302, HSPG2, DLK1, RAC1, ACTN3, LMOD1, LRP1, ALCAM, CCN5, EPRS1, COLEC11, CMTM3, GNG12, CCNL1, PMEPA1, CKS2, NEXN, MT-CYB, PKM, MMP14, CPE, ANLN, KIAA0040, ARPC2, BNIP3, IGFBP2, CXCL10, ENPP2, ACTA2, CARD19, TBX20, FNDC5, MICAL2, MYL9, TEAD1, DYNLL1, TNFAIP2, MYC, TM9SF3, PTX3, TBX3, UNC5B, ACTR3, ADGRD1, PHLDB2, ITGBL1, IFNGR2, ANXA2, PCDH7, VEGFD, MYOG, ICAM1, WDR1, CXCL6, COL8A1, HS6ST2, PCGF5, GPM6B, RPS27, PLOD2, ARPC5, TGFB1I1, SOD2, MTUS2, MFAP2, S100A4, MSRB1, JSRP1, RALY, GADD45A, PFKL, EMP1, ACTB, BMP3, SERPINH1, GEM, PRRX2, ACTN4, GPC4, ITGB5, G0S2, RSU1, LLPH, PDLIM2, TGM2, DBI, SMAD7, CDC42EP3, GPC6, HSPB6, GREM1, GUCY1B1, MEIS2, INHBA, FGF18, PLS3, PEA15, SPRY1, LRRFIP1, NID2, C1R, GNAI2, CD9, ART4, MFAP4, GLIPR1, ADAMTS2, SERPINA3, ANXA1, H2AZ1, STBD1, SH3BGRL, CAPNS1, MNDA, GATA6, RCAN2, GADD45G, MYH9, SPCS3, CTSB, SERPINB6, CD34, DDAH1, CYB5R3, TMSB4X, ID3, GHR, LOX, FAM110C, CRIP1, FABP4, CDH2, ITM2B, PDGFRA, ANXA3, CAPN2, CH25H, ITGB1BP2, JUND, SDC2, AUTS2, REXO2, TLN1, FLNA, DES, IL6, VIM, TPM2, LY6E, TRPS1, TUBB4B, EMP3, TSPAN2, C1S, ACTG1, AEBP1, ROCK1, RHOBTB3, SLFN12L, NEDD8, CCN2, EDF1, FOXS1, KLF4, PKIA, EHD2, ZFP36L1, CALD1, ETS2, PEG3, PRDX6, ACTG2, RSPO3, NFIB, S100A11, S100A6, ZDHHC2, SERPINB9, RRAS, NFKBIA, RAMP1, MYL12A, EIF1AY, ILK, BTG2, COL4A2, GPI, ZNF503, SDC3, HMOX1, CAVIN1, TAGLN, ELN, ADAMTS5, EGR1, SNRPA1, TCF4, COXFA4L2, FSTL1, YIF1B, APBB2, SQSTM1, LGALS3, FN1, COL4A5, VCAN, SPTBN1, FBN1, SPARCL1, TPRG1L, CPXM1, ACAN, CYP7B1, MAFB, TSPO, CAVIN3, DSTN, C18orf32, TAGLN2, FBLN5, CAV1, SVEP1, ABCA1, CRIM1, FOS, SMDT1, MRPL20, DPEP1, PICALM, MPRIP, LAMA4, PHLDA1, GAA, SYNPO, SMIM1, PDLIM4, FHL2, SERF2, TNS1, DNAJB4, MECOM, PEAK1, CHI3L1, CST3, GASK1B, MSN, LOXL2, ATF4, PDLIM7, MTDH, RASL11A, EBF1, TUBB2A, ITGB1, MFGE8, VCL, OXCT1, ZYX, BDNF, MYO1D, BMP4, PLK2, MTCH1, LUM, LGALS1, GPX8, AP1S1, TLE5, HACD1, ITGA8, IGFBP5, TPM1, ANXA5, NPC2, PNRC1, TOP1, RCSD1, HSPB7, MYO1C, CPZ, PDLIM1, MYMK, CXCL12, RBP1, TP53INP1, RPS21, COL4A1, CKB, SLC5A3, CALM2, LMCD1, ANGPT2, LONP1, OLFML3, STEAP4, DERL1, MTPN, MYADM, VMP1, PLPP1, GPX1, MSRB3, IGFBP4, CPED1, CAPN6, CLIC1, PPP1R15A, CCN4, LBP, CSRP2, MPC1, IER3, PLTP, FAM162A, BGN, F3, COL5A2, S100A13, TYMS, MRPS6, CCL7, PODN, PDGFA, LXN, HSPB1, DPT, HSPA5, HOXA5, FGF7, PFN1, CAPZB, GSTM1, BTG1, BEX2, S100A10, SLC16A3, HSPA9, TMEM123, COL6A3, TMEM160, ABRACL, NPPA, CCN3, CFL1, RHOC, TNFAIP6, CYP1B1, FERMT2, ACTA1, HEG1, IQGAP1, ECRG4, PLGRKT, C19orf33, SLC25A4, CENPA, HSPA4, TCF21, RUNX1, ZFAND5, RPS28, LHFPL6, PPP1R14A, VAMP5, MT2A, CD47, SERPINE1, ERO1A, ARL4A, LBH, NFE2L2, CCDC47, MME, PTP4A3, C3, NPR3, TGFB2, ACTN1, CAVIN2, DPYSL3, CEBPB, PDE3A, LOXL1, TPM4, GDF10, TUBA1B, ARLN, ISOC1, IFRD1, TNFAIP3, HSP90AA1, LPAR1, PMP22, PSMD8, TUBA1A, ZFP36, RPS26, H3-3B, NR4A1, RAPH1, FABP5, COMT, HMGN3, C1orf198, ATF3, GUCY1A1, RBPMS, PDCL3, HP, PRDX4, PAM, FAT1, MLF1, SAA1, CHRNA1, NPL, ITM2A, IRF1, CALCA, FLT1, KLF9, KIF26B, HIPK2, JUN, WWC2, NEDD9, MYH10, GDF6, SOX11, MIF, PREX2, NFKBIZ, ID1, PIM1, GXYLT2, F2R, CRIP2, NFIL3, ATP1B1, TGFBR3, SORBS2, FBLN2, DAB2, ZC2HC1A, CNN2, MDK, CTHRC1
Column: aba9950_Data_S2.xlsx-B-GSEA_Dorsal_vs_Ventral-Unnamed_1
Caption: Data S2

Paper: PMC7821887
